Paper: PMC3715436
Source: Rummagene, which extracts columns of genes from supplementary tables. Genes are given as human symbols even where the study used another organism, and not in the table's order.

Column: pgen.1003646.s003.docx-0-Gene
Caption: Of the 18 regional genes (**Table S1**)  Regional candidate genes on canine Chromosome 8 (position 17,681,036–19,114,924)(DOCX)  Click here for additional data file
Genes (12): RPL36AL, NKX2-1, SLC25A21, PIP4K2A, RPL23A, FOXA1, RPS11, SNRPE, RPL39L, MBIP, MIPOL1, PAX9
